Paper: PMC7960510
Gene lists read by software from the paper's tables and supplementary files (Rummagene). Names were converted to human gene symbols, whatever the organism studied; row order is not kept.

Column: mmc4.xlsx-all_markers_060719-gene_id
Caption: could be mapped to those reported in a separate cohort (Figures 6A and S6A–S6C; **Table S7**)  Table S7. Differentially expressed genes for each cell cluster (n = 14) identified in the Stanford cohort, related to Figure 6
Genes (786): A2M AARS1 ABCA2 ABCB1 ABCC1 ABI3 ACOT7 ACP5 ACTB ACTG1 ACTR10 ACTR6 ADAT2 ADGRG1 AGFG1 AHSA1 ALOX5AP ANK3 ANKRD10 ANKRD28 ANLN ANP32E ANXA1 ANXA5 AOAH AP1B1 AP1M1 AP3M2 APLP2 APMAP APOBEC3C APOBEC3G ARAP2 AREG ARHGAP11B ARHGEF3 ARID5B ARMC1 ARPC5L ASB2 ASF1B ASPM ATAD2 ATAD5 ATF3 ATG16L2 ATP5MC3 ATP8A1 AURKA AURKB B3GNT2 BAG3 BARD1 BATF BAZ1B BCL2L11 BHLHE40 BIN2 BIRC3 BIRC5 BLM BRCA1 BRCA2 BTG2 BTLA BUB1 BUB1B BUB3 C12orf75 C1orf21 C4orf46 CACYBP CALM3 CALU CAPG CAPN7 CARD16 CARD19 CASP1 CASP2 CBLB CBX5 CCDC141 CCDC69 CCDC82 CCL3 CCL4 CCL4L1 CCL5 CCNA2 CCNB2 CCND2 CCND3 CCNF CCNG2 CCP110 CCR4 CCR6 CCR7 CCR8 CD244 CD27 CD28 CD38 CD3D CD3E CD3G CD4 CD40LG CD52 CD55 CD63 CD69 CD74 CD79B CD82 CD83 CD84 CD8A CD8B CD96 CDC20 CDC42EP3 CDCA4 CDCA7 CDCA8 CDK1 CDK2 CDKN1A CDKN2C CDKN3 CEMIP2 CENPE CENPF CENPK CENPL CENPM CENPN CENPU CEP152 CEP55 CEP78 CFL1 CH25H CHAF1A CHI3L2 CHMP1A CHN1 CHORDC1 CHST12 CIAO2A CIB1 CIP2A CKAP2 CKAP2L CKAP5 CKS1B CLDND1 CLEC2B CLSPN CLSTN3 CMC1 CMTM6 CNOT6L COPS3 COTL1 COX5A CPD CPM CRKL CRTAM CRTC3 CSF1 CST7 CSTF1 CTLA4 CTNNA1 CTSA CTSB CTSC CTSD CTSW CX3CR1 CXCL13 CXCR4 CXCR6 CYB5B CYSLTR1 CYTH4 DDIT3 DDX39A DEDD2 DEK DENND2D DEPDC1B DGKH DHFR DHX15 DLGAP5 DNAJA1 DNAJA4 DNAJB1 DNAJB4 DNAJC9 DNPH1 DOK2 DPP4 DTHD1 DTL DTYMK DUSP1 DUSP16 DUSP2 DUSP4 DUT DYNC2I2 DZIP3 E2F7 ECI2 ECT2 EEF1A1 EFHD2 EGR1 EGR2 EIF2A EIF2AK2 EIF2S1 ELMO1 EMP3 ENO1 ENPP4 ENTPD1 EOMES EPSTI1 EXOSC8 EZH2 F2R F5 FABP5 FAM111A FAM111B FAM3C FAM53C FANCA FANCD2 FANCG FANCI FANCL FAS FASLG FBXO32 FBXO5 FBXO6 FCGR3A FCRL3 FCRL6 FEN1 FGFBP2 FGR FKBP1A FKBP4 FKBP5 FLNA FOS FOSB FOXP1 FOXP3 FTH1 FTL FYB1 GADD45A GADD45B GALNT2 GAPDH GBP2 GBP4 GBP5 GCNT1 GCNT4 GEM GFOD1 GGA2 GIMAP4 GIMAP7 GK GK5 GLRX GLUL GMNN GMPS GNLY GNPTAB GOLIM4 GPATCH8 GPCPD1 GPR183 GPR25 GRAP2 GRSF1 GTF3C1 GZMA GZMB GZMH GZMK H2AZ1 H2AZ2 H3-3B H4C3 HACD3 HADH HAPLN3 HAT1 HAUS5 HAVCR2 HCST HELLS HIPK2 HIRIP3 HJURP HLA-C HLA-DPA1 HLA-DRA HLA-DRB1 HMGB1 HMGB2 HMGN2 HNRNPF HNRNPH1 HOPX HS3ST3B1 HSBP1 HSP90AA1 HSP90AB1 HSPA4 HSPA6 HSPA8 HSPB1 HSPD1 HSPE1 HSPH1 HTATIP2 ICA1 ICOS IDH2 IER2 IFI44 IFI44L IFI6 IFIT1 IFIT2 IFIT3 IFITM1 IFITM2 IFNG IKZF2 IKZF4 IL12RB2 IL1R1 IL1R2 IL21R IL2RA IL2RB IL2RG IL32 IL6R IL6ST IL7R ILF2 INPP5F IPO9 IRAG2 IRF4 IRF7 ISCU ISG15 ITGA1 ITGAE ITGAL ITGB1 ITGB2 ITK ITM2A ITM2C ITPR1 JAKMIP1 JAML JUN KCNAB2 KIAA0319L KIF11 KIF15 KIF18A KIF22 KIF2C KIF4A KIR2DL4 KLF3 KLRC1 KLRC2 KLRD1 KLRG1 KLRK1 KNL1 KNTC1 LAG3 LAMP3 LASP1 LAYN LCP2 LEF1 LGALS9 LIG1 LITAF LLGL2 LMNA LMNB2 LRRC8D LRRCC1 LTB LY6E LYST MACROH2A1 MAD2L1 MAD2L2 MAGEH1 MAN1A1 MAN2A1 MAP3K1 MAPK1 MAST4 MASTL MCM2 MCM3 MCM4 MCM5 MCM6 MCM7 MCTP2 MCUB MELK METTL8 MIS18BP1 MKI67 MMS22L MPV17 MRPL37 MSH2 MTHFD1 MTHFD2 MTSS1 MX1 MXD1 MYBL2 MYL12A MYO1F MYO7A NAB1 NAMPT NAP1L4 NCAPD2 NCAPD3 NCAPG NCAPG2 NCAPH NCF4 NCOR2 NDC80 NDFIP1 NDFIP2 NEDD9 NEIL3 NEMP1 NFATC3 NFKBIA NHERF1 NIBAN1 NKG7 NMB NR3C1 NR4A1 NR4A2 NRAS NSD2 NUCB2 NUDT16 NUF2 NUP107 NUP62 NUSAP1 OAS1 OAS3 OASL OSBPL5 PABPC1 PAFAH2 PARP2 PARP9 PASK PATL2 PBXIP1 PCLAF PCNA PCNT PDE3B PDE7B PDLIM2 PECAM1 PELI1 PFN1 PGAM1 PGD PGM2L1 PHACTR2 PHTF2 PIK3AP1 PIK3R1 PIM2 PIP4K2A PKM PKMYT1 PLAAT4 PLAC8 PLEK PLEKHF1 PLIN2 PLK4 PLSCR1 PMAIP1 PNPT1 POLA1 POLD1 POLD3 POLE POLG POLQ PON2 PPP1CB PPP1R15A PPP3CA PPT1 PRC1 PRDX3 PRF1 PRIM1 PRKCA PRPF4 PRPS2 PRR11 PRR5L PRSS23 PSMB3 PSMB9 PTGER2 PTP4A2 PTPN13 PTPN22 PTPN4 PTPN6 PTPRE PTTG1 PXN PYHIN1 PZP RAB27A RAB37 RAB3GAP1 RACGAP1 RAD21 RAD51 RAD51AP1 RAD51D RALGDS RAN RANBP1 RBBP8 RBM15 RBPJ REEP4 RETREG1 RFC3 RFC5 RGS1 RGS2 RGS3 RHBDD2 RHBDF2 RIGI RIPOR2 RNASEH2A RNF138 RNF4 RPL5 RPS12 RPS18 RPS23 RPS3A RPS6 RPS6KA1 RRM1 RRM2 RSAD2 RTKN2 RTN3 RUNX2 RYR2 S100A10 S100A4 S100A6 S1PR5 SAE1 SAMD3 SAMD9L SAMHD1 SARAF SASH3 SAT1 SATB1 SAXO6 SC5D SDC4 SELL SEPTIN1 SEPTIN7 SERINC5 SERTAD1 SESN3 SFMBT1 SFXN1 SGK1 SGMS1 SH2D1A SH3BGRL3 SH3BP2 SH3TC1 SHLD2 SHMT1 SIPA1 SIRPG SIVA1 SKA2 SLA SLAMF1 SLAMF7 SLBP SLC25A5 SLC43A3 SLC4A7 SLFN11 SMAP2 SMARCA2 SMC1A SMC2 SMC3 SMC4 SMCHD1 SMCO4 SMS SNAP47 SNRNP40 SNX9 SOCS3 SOD2 SORL1 SPAG5 SPDL1 SPON2 SRGAP3 SRGN SRSF7 STAM STAT1 STAT2 STING1 STK38 STMN1 SUSD6 SYNE1 SYNGR2 TACC3 TALDO1 TAP1 TBC1D10C TBC1D15 TBC1D4 TBCD TBX21 TCF7 TCP1 TENT5C TFRC TGFBR1 THADA TIAM1 TIGIT TIMELESS TK1 TM7SF3 TMEM106C TMEM109 TMEM123 TMEM64 TMIGD2 TMPO TMSB4X TNF TNFAIP3 TNFRSF18 TNFRSF1B TNFRSF4 TNFRSF9 TNFSF14 TNFSF8 TNIP3 TNS3 TOB1 TOGARAM2 TOMM34 TOP2A TOP3A TOR3A TOX TOX2 TP53BP2 TP53INP1 TPI1 TPP1 TPST2 TPX2 TRABD2A TRAF1 TRAF3 TRAT1 TSPYL4 TTC38 TTN TUBA1B TUBA4A TUBB TUBG1 TULP4 TXK TXNIP TYMP TYMS UBASH3B UBB UBC UBE2C UBE2T UCP2 UGCG UGP2 UHRF1 USP1 USP15 USP18 USP28 UTY VCAM1 VCL VCP VMP1 XAF1 XCL1 XPO6 YARS1 YWHAH YWHAQ ZAP70 ZBTB16 ZC2HC1A ZC3H12D ZC3H7A ZEB1 ZEB2 ZFAND2A ZFP36 ZFP36L1 ZFP36L2 ZGRF1 ZNF281 ZNF292 ZNF331 ZNF559 ZNF683 ZWINT
